Paper: PMC6222397
Source: Rummagene, which extracts columns of genes from supplementary tables. Genes are given as human symbols even where the study used another organism, and not in the table's order.

Column: ejifcc-13-090.nxml--Stimulation_with
Caption: of HUVEC monolayers with cytokines and cytokine-mixtures on adhesion molecule expression are demonstrated in **Table I**  Effects of different cytokines on the cell surface expression of adhesion molecules on cultured HUVECs. Results are expressed as percentage changes in mean fluorescence intensity versus respective control value (= 100% MFI) and are expressed as mean ± confidence intervala; *p<0.05, **p<0.001CytokinesIL-1 betaIL-2IL-4IL-6IL-8IL-10TNF-alphaIFN-gammaALL Cytokines
Genes (6): IFNG, IL10, IL2, IL4, IL6, TNF
